Paper: PMC8329171
Source: Rummagene, which extracts columns of genes from supplementary tables. Genes are given as human symbols even where the study used another organism, and not in the table's order.

Column: dddt-15-3289.nxml--Compounds_Codes
Caption: bioactivity scores of selected imidazole derivatives were calculated using Molinspiration virtual screening webserver.60 In **Table 7**  The Target Predictions of Imidazole Derivatives as Anti-CancerImidazole Derivatives as Anti-CancerC1C2C3C4C5C6C7C8C9C10C11C12C13C14C15C16C17
Genes (10): C12orf57, C2, C3, C4A, C5, C6, C7, C9, PLAC8, SUPT20H
